Gene lists read by software from the paper's tables and supplementary files (Rummagene). Names were converted to human gene symbols, whatever the organism studied; row order is not kept.

Genes (7): C5 C6 C12orf57 C4A C9 PLAC8 C7
Column: 41467_2024_46644_MOESM1_ESM.pdf-2-C3

Genes (108): MASTL NDE1 FAM117B HMMR PCLAF DLGAP5 RBBP8 ZBTB11 TOPBP1 NIPBL SMTN CKAP5 KIF20B RFC4 KIF5B NPAT RBBP6 TOP2A CDC45 TRIM45 TACC3 MIS18BP1 NEDD9 WDR76 DSP MCM2 ESPL1 BRCA1 SEC62 CDC27 DBF4 LARP1 GIT2 CENPE AURKB SACS ECT2 MELK MAN1A2 UHRF1 TLK2 ADGRG6 STAT1 ATAD5 USP37 LBR CKAP2 CDCA2 RNPS1 KIF22 STK17B TTF2 MCM4 CASP8AP2 EXO1 DTL HSPA8 KMT2D BRAF CENPF MCAM SMC4 CENPU CHAF1B KIF18A LARP7 PRC1 CDC25B PNN ZNF217 KIF23 BUB1B KIF15 CDC20 BBX CDC25A WDHD1 MCM10 KIF11 NUSAP1 USP1 NASP GMNN TCAF1 TPX2 CTR9 CEP350 CDC25C MSH2 GLCCI1 HELLS ERN1 KIF4A ODF2 RRM2 ANLN CLSPN GTSE1 CDR2 BUB3 TOP1 RHEB NCOA3 STIL PCF11 POLD3 BUB1 MKI67
Column: 41467_2024_46644_MOESM4_ESM.xlsx-Supplementary_Fig_12-Unnamed_2

Paper: PMC10954691
